Paper: PMC9520939
Source: Rummagene, which extracts columns of genes from supplementary tables. Genes are given as human symbols even where the study used another organism, and not in the table's order.

Column: 12864_2022_8893_MOESM2_ESM.xlsx-DEG_PA_CvM-Differentially_expressed_transcripts_Plakortis_angulospiculatus_coral-_vs_macroalgal-DOM
Caption: expressed transcripts in the coral-DOM treatment than in the macroalgae-DOM treatment (Figs. 1 and **2**)  Additional file 2
Genes (16): MTA3 NOP53 TIGAR HSDL2 WDR26 NLK IRAK4 TEAD1 IQUB WASF2 TELO2 PDIA4 MAGI2 POP5 TRAF3 FAT4

Column: 12864_2022_8893_MOESM2_ESM.xlsx-DEG_PA_CvM-Unnamed_35
Caption: expressed transcripts in the coral-DOM treatment than in the macroalgae-DOM treatment (Figs. 1 and **2**)  Additional file 2
Genes (6): IQUB GLG1 MINPP1 FAT4 PDIA4 TAX1BP1
